Paper: PMC10529851
Gene lists read by software from the paper's tables and supplementary files (Rummagene). Names were converted to human gene symbols, whatever the organism studied; row order is not kept.

Column: v319.xml-Table_2-Gene
Genes (17): VASP FOSB APOC1 TOMM40 FBXO46 NOVA2 PPP1R37 BCL3 ERCC2 CLPTM1 OPA3 CCDC61 RSPH6A IRF2BP1 PPP1R13L POLR1G BCAM

Column: v319.xml-Table_3-Gene
Genes (7): ABCA7 CLU ACER3 SORL1 PTK2B SPHK1 VRK3
